Paper: PMC9501626
Source: Rummagene, which extracts columns of genes from supplementary tables. Genes are given as human symbols even where the study used another organism, and not in the table's order.

Column: jpm-12-01418.nxml--Gene
Caption: patients with ALS and SMA, as well as bovine SMA. These are shown in **Table 1**  Abnormalities of Sphingolipid metabolism in Motor Neuron Diseases and sphingolipidosesSPTLC1FVT1VAPBSGMS2ASAH1GLB1HEXA HEXBGLAARSASMPD1 NPC1/NPC2GBAGALC
Genes (12): ARSA, ASAH1, GALC, GBA1, GLA, GLB1, HEXA, KDSR, SGMS2, SMPD1, SPTLC1, VAPB
